Paper: PMC3743818
Source: Rummagene, which extracts columns of genes from supplementary tables. Genes are given as human symbols even where the study used another organism, and not in the table's order.

Column: pone.0072367.nxml--Unnamed_0
Caption: depots, whereas they are altered in an opposite direction in DIO. Tables 11 and **12**  Bone marrow adipocyte genes displaying greatest differences in leptin deficient mice compared with age matched high fat diet (HFD) fed miceCIDECPLIN1PCK1CDO1CFDSCDAPOC1RETNCCR1GPR77KLF2CCL2PLK2KLF6TNFSF14TLR8CXCR1SNORD37
Genes (17): APOC1, C5AR2, CCL2, CCR1, CDO1, CFD, CIDEC, CXCR1, KLF2, KLF6, PCK1, PLIN1, PLK2, RETN, SCD, TLR8, TNFSF14
